Source: Rummagene, which extracts columns of genes from supplementary tables. Genes are given as human symbols even where the study used another organism, and not in the table's order.

Genes (359): SNCA GPRASP1 PHLDB2 MAPK6 SERPINF1 FAS MYO7B NOCT KIF5C CTSL CD83 TOMM22 CFH CEP290 DAB2IP ICAM1 CST3 BMPR1A TRAF4 PPP1R15A ARHGAP26 HMGA1 CHMP1B CFP CAPRIN2 FAM111B ZNF224 YPEL5 KCNMB4 CKAP4 DUSP10 PDE4B ZNF256 CTSB SLC4A10 COLQ ZNF600 SWAP70 GPX1 IRF2BP2 NAPEPLD COTL1 CD79A MRPL37 CAPZA2 CCR9 PFKFB2 PHACTR2 CENATAC TIPARP PTPRM HEMK1 PGD DENND5A SPACA9 CPXM1 FBLN2 ITGA1 AGAP6 LAMTOR2 SIGLEC10 SYNE1 SVBP ERN1 GADD45B JUN KIF21A ITM2C CDKN1A CBX2 SLFN12L SYNM NCF2 BASP1 C11orf71 BCL11A EPG5 NPC1 RAB27A BACH1 NREP DIP2C CREG1 BIRC5 FTL NSMCE1 CD1E JCHAIN TRAF1 RHOH GNB4 DYNC2H1 KIF15 PTPRK RORC C19orf38 MYBL2 NUSAP1 IGFBP2 ZNF608 CAPG IFNGR2 AFF3 BCAT1 RBM28 CFAP20 NKTR PAK1 LGALS3BP NAMPT EML5 SLC25A5 PDZD4 IL18R1 SACM1L CYB561 PARP15 SYTL2 CNTLN PAM CLSTN3 RARG P4HTM CBX7 H3C8 ZBTB38 SLC4A4 PKIG ECHDC2 NR4A3 ESPL1 PTPN13 NFKBIE TKT ADAMTS1 SELL GNA15 RASGEF1B RNASE6 STMN1 GPR137 ADCY9 KLF4 CLIP4 NR4A1 BCL7A LRFN3 STARD9 SLC20A1 BCL6 MMRN1 RAB11FIP5 HBEGF AAK1 MARCKS AGAP1 CFAP44 BST1 NRAS TALDO1 RMI2 DNAAF9 TMEM181 PHGDH JUP LAMC1 GOLGA8N MAML3 HK2 PLEKHA1 IER5 ADAM22 SNN CFD SPC24 BIRC3 CSRNP1 TTC7A SPINT2 UBAP1L TNFAIP3 EEPD1 OCIAD2 TNFRSF21 DUSP4 UHRF1 TSPAN13 AP1S2 TLR3 TFDP1 RAP1GAP2 TRIB1 PLK2 RORA LST1 CR2 IER3 ZNF154 ALDH2 PIM3 BTBD3 P2RY10 TOX2 OSBPL3 CCNB2 MRNIP EMILIN2 TAGLN2 LRRC59 CADM1 PCNX1 CTSS ARL4A SOX4 ZNF714 SYNE2 KLC1 CHI3L2 NABP1 SLC31A2 PATL2 ATF3 MAF RGS1 GOLGA6L9 MFSD8 H3C3 YIF1B MCTP1 MPZL1 MZB1 PPIF PHACTR1 IRF6 TMEM117 NUTF2 PATJ HMOX1 SKIL USP6NL ZNF233 ABCA5 NCAPH AIF1 SPEF2 IGF2BP3 CDC20 DYNC2I2 C1QTNF3 PAWR DLGAP5 RGS10 KLRG1 GAB3 MBOAT2 TK1 PLCB1 ENO2 KBTBD8 USP54 FCGRT SLCO4C1 CYB561A3 KNL1 ZNF776 CACNA2D2 ZNF134 IRF4 RUBCNL ARL17A NINJ1 GK5 HDIP1 MME APLP2 ORAI2 ELAPOR1 MAP10 GLA MACC1 MARCKSL1 TUBB6 OPN3 PCDH9 PSAP NFKB2 MRPL44 STAT4 E2F1 ARHGAP10 H3C2 H2AC14 TASL MYBL1 CYP1B1 AHCY NFKBIA PTCH1 SHMT2 CDCA7L NEO1 CDCA7 GUCD1 PTK2 CEP78 HVCN1 YBX3 PKIA MPC2 BEX3 RAVER2 CPPED1 KIF20A DPYSL2 ZMAT1 PDCL3 POU5F2 PPP1R15B CERS6 GPHRB CD38 NLRP3 PTGER4 B3GNT2 MYL6B TUBA1A RALGPS2 ATP2B4 LLGL2 PMEPA1 FKBP1A KIF2C ENOSF1 CLIC4 SGK1 RNF144B GIMAP5 GOLGA8B SKA3 CXCL8 GSDMB FBN1 LMNB1 TPRG1 ZBTB10 HES1 PDE7B NPIPB5 RUNX2 SCART1 B3GNT5 KLHL15 BTG2 LUC7L3 CD84 PPP2R2B APP KLF10 NCALD
Column: 12864_2020_6755_MOESM2_ESM.xlsx-S8_CD8_BIvsBA-Supplementary_Table_S8
Caption: peripheral blood CD4+ and CD8+ T cells from adults were pooled from five individuals (**2**)  Additional File 2. Supplementary Tables

Genes (1738): UCK2 PET100 SLC31A1 BASP1 C11orf24 GDI2 CCL5 SPIN4 H3C6 CMKLR1 TBXAS1 GZMK SMARCD3 H2AZ1 MCM10 NDUFB9 CHGB LGALSL SAMD10 ARPC4 PPARGC1B GOLGA8A TNFRSF13C MCM2 TRIM3 ZNF341 TGIF1 TEX30 TBATA CCDC102A ZNF83 ST14 UHRF1 SKA1 CDC20 WDFY4 PPP1R18 PRKCH GOLGA4 EOMES ULK3 TMEM14C C9orf40 AGAP1 TAF1D SELPLG PLXNA4 KRT19 CD248 CARD11 CYSLTR1 PKMYT1 CORO1C GPA33 IFT57 H2BC17 CPPED1 ZNF827 LDHA TMEM97 IKZF3 ATP5MC3 SOCS6 KDM6B BDP1 CIITA MTHFD2L CDC42BPG TMC8 SRP9 IFI6 KNTC1 XBP1 KCTD12 MYH3 NUDT1 ACSS2 NPC2 TIGD7 CD72 SLC7A5 H2AC4 AGAP2 FAM229B H1-5 GCAT CARD6 KLF4 XCL1 H2AC20 CAPN15 IGFLR1 CD8A CTNNBIP1 PFKM H3-3B CDCA5 KIF11 ACAT2 CTSW NCAM1 C1S PTPN6 XAF1 PTP4A2 NUDT15 LPCAT4 ZNF692 BMF DMC1 SETD9 KCTD9 DNASE1L3 MGST2 POU2F2 TTN ZYX ARMCX4 ABCA2 OCLN WDR76 ATM HMOX1 RGS14 ARPP21 DCTPP1 MRPL11 HOOK1 CCNG1 H2BC21 ZNF429 RAB33B SLC29A1 ACOT2 EBPL MPEG1 H3C1 COPS9 CLDN15 UBE2S ITM2A MED30 H3C2 BAZ2A FAM222B DUT MIGA2 MAST3 RGS18 EXOSC6 RAB4B OLFM2 SLC41A2 ZNF496 PCGF5 TTC16 PDCD1 LDAF1 NEIL3 ADGRE1 NCAPH CRISPLD2 ABCA7 CCR4 CKS2 H3C13 MPST CIAO2A CARNS1 CDH2 DAPK2 CENPN ATP5F1A TNFRSF10B CCR7 RPA3 IL11RA FSIP2 LETM1 PRMT5 JAKMIP1 ARRDC5 LGALS2 RAD51 RPL26L1 CCDC136 CEP70 CD58 CBY1 CDC14B TMEM258 C3orf62 ROBO1 COPS3 FHIP2B PTGER2 ZNF805 NDUFS4 DNAH1 TMEM14A RUNX3 ANKRD13D H2AC13 CENPH NENF DNMT3B CYRIA OIP5 DNA2 DRC2 EGR3 LILRB1 ORC1 NCAPG2 PLEK TRIM59 PBK HLA-DRB1 NME1 MCOLN2 FN1 GPR171 MT-ND6 SLC8A1 ENGASE NCR3 C1orf54 DUSP10 CTSL PRKAG2 G0S2 SHISA9 PRDX3 MGST3 BTK PDE3B POMP OSTC PARPBP MAP3K10 NBPF19 MAOB JAML SPAG5 CAMTA2 CST3 CEP290 LPAR5 SDK2 CAPN5 NAV1 PLEKHB1 NEK2 COL6A1 RARG CKLF SETD7 ETV5 GIPC3 LRRC20 GZMM COX11 C1QTNF3 COL17A1 HDAC9 SRRM2 CRIP2 SCML2 SLFN5 PARP3 ACBD4 MCTP1 ZAP70 MT-CYB MCTS1 FAM193B WIPI1 FCHSD1 UNG MYCL ILDR2 EXD2 SCN3A TMEM107 PARP15 TRIP13 CLU CLDN1 THBD SF3B5 FH ARHGEF1 NIPSNAP3A ESCO2 NPIPB5 RPS27L STS ZNF621 KLHL23 H2AC12 TMEM170B TTLL3 ARHGAP25 NUCKS1 ST3GAL6 SNED1 SIGLEC10 GAS6 LIFR GLI4 TNFRSF21 LY96 RCBTB2 TIMM8B VIPR1 NDN COPS2 SMAD1 RRM2 LIMS1 PYGL ST7 ATOSB SLIRP TESK1 MYO9B GAS7 REC8 NDST3 MCM5 LAMC1 BACH1 HSPG2 LAMP2 TREM1 PBX1 PPIL1 ANLN DEPDC1 MARCKS RPL26 MYBL2 SOX4 SMARCA1 H4C1 PTK2B CDCA8 CDK4 PTGDR GNG12 HCST CDC25A ZCCHC14 HOXA10 PKP1 CHCHD1 TK1 SEC61B RNASE6 HIP1 TEP1 TRAF3IP3 GNG4 S100A8 C3 RAN DHFR BORCS7 HNRNPA1L3 AKAP17A PPP1R1C SELENOW PPP1R13B MAP3K8 RNF157 PRIM2 LY86 TMEM208 LTB4R LRP12 KIF1C KDM4B HABP4 PRKACA SRGN ZNF480 MCF2L MFAP4 PAXX TNS1 MYO1E COL5A3 GOLGB1 RINL ANTKMT TMEM79 SLC16A1 SERPINE1 SPNS3 TMEM175 AFAP1L2 BRF2 RPS16 XCL2 H2AX FUCA2 PLK1 PPIF PDRG1 HLA-DPB1 H3C12 ALYREF PADI2 TMEM63A SMIM3 NHP2 CENPT PLEC PPP2R5B DSC1 BCAT1 CCNE2 MDC1 ERICH1 CALHM6 SH3BP1 RANBP1 SIPA1 SYNE1 PLD2 TSHR USP44 ITPKB DTYMK CTLA4 ZNF34 SEMA4D NABP2 KIF2C VDAC2 NUAK2 BTN3A3 CHRDL1 ITGA2B TMSB4X PHF5A LRRC28 RASA3 FCRL6 KLRB1 HSBP1 SIPA1L1 SLC12A6 PCDH10 TMED2 SF3B6 TMEM259 HPRT1 GNA15 CD27 RAPGEF5 HLA-DQB1 IFT56 PSMA2 EML5 SEMA7A KRI1 GAPDH KBTBD6 SLC16A6 PILRA LSM5 ACAP3 ZGPAT CCDC30 RHBDF2 SPMIP4 CENPI PLBD1 PIMREG KPNA2 CDK1 TSPAN32 DENND1C ASB13 DNASE1 ZMYND8 UBALD1 SHTN1 ID3 FUT4 PARM1 MT-ATP6 POLR2C C7 SPEG IL16 CPA3 BMPR1A SPCS3 TMEM126A ATP5ME MATR3 ANPEP FSD1L GOLM1 H4C6 SLC25A5 CYFIP1 FAM78A ZNF772 IKBKE SAMD9L ANGPT1 ITGA9 CCDC144A SLC2A6 SYNGAP1 LRRK1 PLEKHF1 FLT3LG POLE2 CACNA1H RPL31 SNRPD2 SLC36A1 LAMB1 NBPF10 SDHD ITGAX SOCS2 H3C7 PRTN3 PFKFB2 ID1 BCL9 TLR8 NFIC DPYSL2 TIMELESS CHCHD2 SKA3 MRPL44 CDCA3 PHLDB3 MLC1 PPP1R37 AKR1C3 STIL IL1B ZNF69 ZNF585A DCAF5 SMIM26 YPEL3 PTPRF MT-ND1 CDK6 SNCA CRTC1 H4C4 TMC6 HPGD PPP2R2B OCEL1 KIF21B PLXDC1 CTSZ NTRK3 SLC14A1 JADE3 SCARF1 PTPN18 ZNF620 TIPARP CAPN10 HES1 HNRNPL SIRPG HHIP SH2D3C H2BC15 PTK2 CDT1 RAI1 TPM2 ZNF337 CTSK HLA-DMA GZMH ZC3H12D PCNT AAK1 TOM1L2 DIP2C GPR157 TMEM256 TXLNB FBXO41 SH3RF1 YWHAQ GPR160 QPCT SUV39H2 H2BC5 ATP5MC1 DSTN CDKN3 FLT1 ECHS1 TRABD2A COA6 UAP1L1 ENTPD1 SGO1 PLCB2 PYURF CNTRL CENPA TMEM70 TNFSF14 ATP5PD MS4A6A NXT2 ARHGAP30 JUNB FCRL1 IRAK3 CALD1 SH2D3A KIAA1671 MAVS CCNB2 PTPN14 ZWINT TMPPE VDAC1 MAN1C1 CPVL CXCL8 ZBTB4 CEBPD SLC25A53 KMT2D NANP NEGR1 TMEM120B CAMK1 C4orf46 TYMS AKR7A2 BTBD3 ZFP36L1 TXN SH2D2A CAPS AMIGO1 UBXN11 MAIP1 NOCT PCED1B HLA-DRA KLHL17 ROBO3 TBC1D2 TXNDC17 C1QTNF6 FGL2 NQO1 NDUFA12 TENM1 VAPA LAMA2 CD8B ADAM23 B4GALT6 NFIA CYP1B1 ZBTB7A H4C5 VAT1 GSTCD COX14 COMMD3 HMMR NRBP2 ZNF831 SCART1 EIF3I AMIGO2 CCND1 SLC6A16 NRCAM PGAM1 SNPH SLIT3 SAPCD2 COMMD9 RPS10 ALDH6A1 BCL9L PSMA7 USP20 TNFSF4 CD3E RAG1 PM20D2 PPARD H4C9 MRPL21 MYO7B JPT1 RORC SFXN5 IQSEC3 IDUA POGLUT2 SPI1 EIF2S3 ZNF215 RMI2 ULK2 ZBTB7B BUB1 NET1 FITM2 MBD6 NCOA6 IL2RA SLX4 MPHOSPH8 GNAI1 ZHX2 NAB2 NUDT16 SPOCK2 RNF152 TSPAN13 H2AC19 TPX2 CELSR3 LRRC25 EDAR PHEX RASGRP2 SMS XRRA1 LAGE3 H2BC3 RPL39L CIZ1 TBKBP1 AURKA PYROXD2 ERP27 GNLY TLR6 FANCB EPHA1 LTBP3 ZNF276 CENPM NKG7 MPP1 CLNK SPC24 FANCI PRKCZ TGFB1 CRTAM LGALS1 KIF18A FBLN2 CLSTN3 HADH EGLN3 PLS1 LYPD3 PRF1 TNIK TRIB1 HPGDS BTN3A2 CYTH4 DGKQ CSF2RB PCNA SYK RAB3D SLC1A4 NDUFAB1 ADCY9 EGR1 GPAT3 TRAF5 FIRRM CLEC4A FHL1 TRMT10C SACK1D SLC4A10 GPR183 TMEM106C PPIA JAKMIP2 MRPL13 SRD5A3 H1-1 RNASEH2B CIBAR1 TPR FGFBP2 GNGT2 H3C4 AOAH RCAN1 SLAMF7 SP2 SMARCA2 MLYCD PLEKHG3 PRRC2C ERVH48-1 GABPB2 AKNA TTC9 FADS1 SNRNP25 TBC1D8B CBLB GALNT2 E2F7 FYTTD1 FUOM DLGAP5 ANXA1 CLIC3 SLC4A4 DENND2D HILPDA FBXO5 MZB1 PCED1A FANCD2 IL6R DUSP4 GOLGA8N MMRN1 CCNA2 FCGBP ANKRD55 CHPT1 SMO CD79A PRR12 SPART SHANK1 TMEM38B ISG20 CLEC7A DUSP5 MRPS16 BIN2 MT-CO1 PAWR PPDPF AGAP6 ELAPOR2 NANS VDAC3 MVB12B TAMALIN NLRP3 ADD2 CCDC80 PSTPIP2 AHCY PNMA8A UGT3A2 TTYH2 ATG9B KIF5C FBLN7 CDCA4 QTMAN RHOBTB3 GCSAML RNF130 CD9 MTCL1 IL27RA CENPE AAMDC ZNF594 TLR2 MDH1 GXYLT2 MACROH2A1 MAPKAPK3 CD74 DNHD1 ASF1B ANKRD6 CCDC191 ODC1 ZNF155 SLC17A9 JCHAIN P2RY14 DCHS1 GCC2 SH3BP4 H2AC21 DUSP8 LPAR6 NAAA CHEK1 ZC3HAV1L ANAPC11 PSMA3 PRDM1 CRISPLD1 MCM4 HLA-DPA1 HAGHL ANXA5 SLC9A1 TOMM20 CCDC88B HIVEP2 ARHGEF40 H3C11 MT-ATP8 UQCRC1 RAD54L ADTRP PLCXD2 TP53INP1 UGP2 CCR8 IPO5 COLQ NDUFB1 CD101 MMADHC KIF26B AKAP5 ST3GAL4 TOMM5 ADAMTS17 GSTP1 N4BP3 LTBR TNRC6C DSP PRL PEG10 PLS3 BCL10 CLP1 CHCHD10 ALKBH7 CPNE3 NT5E TLR1 DYNC2I1 MPZL2 H4C3 RBM6 GPR155 SSTR3 TOP2A KIF4A FGD2 DACH1 FCER2 JAM3 RAG2 STK10 PDSS1 SGK1 FKBP11 GCNA LAYN PNPLA7 PLXNB1 UBE2J1 BRIP1 GPR68 CLEC12A IRF5 NCOR2 NUSAP1 PRUNE2 PRTFDC1 SMIM30 MPZL1 LCP2 H2BC18 COX7B SH3PXD2A GLO1 CD83 ZNF683 GLIPR1 H1-4 TBC1D9 PLCH2 TENT5A LY9 ZNF862 UBL5 CD40LG DAPP1 TMEM204 S1PR3 ITGB3 L3HYPDH SERPINE2 FZD1 PTPRM FBXO4 TLR10 NUTF2 TNNT3 LRR1 NLRC3 DYNLT2 GSE1 CMTM8 RAB11FIP3 PSPH COPRS UQCRQ IL32 RNF44 SAP30 RASGRF2 LYZ NBPF20 EIF1AX TFPI IGFBP4 TSPAN33 SPTBN2 ICOS TMEM41A NR4A1 CCL25 TLE2 TENT5C CD1E TOX2 ABCB1 NBPF8 FAM107A ANKRD11 NPIPB4 FYCO1 H3C10 CTSH RGPD3 TMEM237 CCDC167 KRT8 ZNF554 CCDC138 SEH1L KRT5 H4C8 CDC45 ZNF30 HERPUD1 EAF2 CXorf65 INPP5E SLAMF6 CD163 VBP1 EPN2 MACF1 ASB9 CCSER1 PIK3R5 GGT7 ZFYVE28 MTHFD1 PSMB11 ADAM28 SLC27A1 H2AC6 CD1B CD59 ZNF853 RPS29 UQCRH NPHP3 SLC4A8 HDIP1 CLGN AKTIP NOL4L SEC61G ATN1 BTN3A1 ZNF589 PIK3CD MARVELD1 HSPA1L NLRP1 CD1A DYNC2LI1 MSRB3 DMPK CEP250 NUDT11 CSF2RA PMEPA1 SLC25A3 BPTF LDLR NEO1 PABPC4L C17orf107 LYPLA1 RAB31 DNAJC4 RESF1 SLC7A3 MT-ND3 H3C8 CMPK2 H2BC13 TET3 COX5B MTHFD2 SLC27A3 ERMP1 ZMAT1 REXO5 KIFC2 MAP6D1 PRR5 AGRN RAD51AP1 UBE2E2 SMPD1 CDKN1A DNAH14 MAD2L1 CENPK RABGGTB ARL17A KBTBD8 IGSF9B CYCS ZNF182 POC1A C20orf204 H4C13 NKD1 RPS21 AKAP9 LPAR2 ATP1A3 WDR49 PPP1R12C PLCG1 CEP55 PPT1 TRERF1 SDE2 MAD2L2 NDUFA6 GPR15 TRIM66 ASIC1 ADI1 H4C2 BIVM FAM124B ZC3H13 MAPK8IP3 BST1 PRRC2B MAP3K20 DSE MAL C11orf21 IDO1 UBE2T SLC25A23 GP5 NDUFA11 GOT2 YWHAE CHST7 SPC25 H1-2 VAV2 GNB4 ZNF467 RALGDS BID ZNF718 SNRPE CD93 ZCWPW1 NDUFB6 SUOX OSBPL10 NTAQ1 EEF1AKMT3 CADM1 KCTD3 RNF166 ADA RGL4 TUBA1B PSMA6 SARM1 CLEC2D GPX7 TGFBI IGIP MPC2 CCDC69 PPA2 RSL24D1 MLLT6 CFL2 RRM1 SLC44A1 MRPL15 ARMCX1 ICA1 RAP1GDS1 HYKK MRPL47 EGR2 TGFB3 TTC22 ANKRD31 BCL2A1 AMD1 PTGIR H2AC15 CDH3 H2BC26 TTC24 GOLGA8B DOCK9 TIRAP GLUL TUBB KCTD11 PHRF1 UBAP1L UBE2E1 SKA2 DERA SLC7A7 LRRK2 FANCL PITPNM1 E2F2 AHR H2AC7 TRIQK TAF4 EIF5A RGS16 OLA1 DTX2 CCNB1 SBK1 CD40 GPR146 DOCK1 HLA-DMB MZT1 ZNF397 HELLS KSR1 MT-ND4 CD151 SLC31A2 OTUD7B COX5A GABBR1 SVBP ADGRG7 BIRC5 TNK2 H2BC12 TNFRSF9 TSN SPN LRRN3 COX7A2 MME PSAP MRNIP RPL17 CREG1 ZNF90 MYOM1 AMT ADAMTS10 CDK2AP1 ZNF492 RAB15 IFT22 UQCRFS1 GRIPAP1 LILRA5 TPST2 EPHA4 TSPOAP1 MAN2A2 GRN LLGL2 ECI1 DSCC1 ABCD2 AHDC1 GOLGA6L9 GPR18 PRPF40B STAP1 CTSV MINK1 LRP1 YWHAG BARD1 PASK BICRA CSNK2B H2AC11 TMED7 KIFC1 HOOK2 COX8A SLC43A2 ANKZF1 TRIAP1 CDCA7 PRKD2 GLB1 SHCBP1 AGAP4 HAUS1 BICDL1 GDPD5 MNDA H1-3 DTL H2AC8 GPNMB SNRPB RELL2 MT-CO3 ARRDC4 H2AC16 GPR55 SCN9A COX7C RAB27B VPS9D1 CXCL12 NDFIP2 B3GNT7 RAB27A SLC46A1 DYNC2I2 CCL4 FCRL5 SLC24A4 CD86 OBSCN ACACB ADAM15 PEX5L ENC1 PCLAF MAGI3 NAGA FCMR HMGB2 ARHGAP31 MYO15B NDUFA2 MTUS1 LRRC37A2 RAB11FIP1 ERH NDC80 HLA-DQA1 ARL5A BOD1L1 KLHL15 RHPN1 RRAGD HMGN2 MT-ND5 STOML2 PMAIP1 FZD6 CDCA2 STMN1 ESD MT-CO2 VNN2 CABIN1 ENO1 LASP1NB NBPF11 DOCK10 COL18A1 RFC3 GINS1 S100A14 CHMP7 GPC3 MXI1 NEK3 ZBED2 ALDH2 ATP5PB ST3GAL1 IL2RB ZNF57 ERI2 PRPS2 CXCR3 SLC1A5 KLRD1 RENBP SULF2 ARMH1 PSD4 ZNF318 COX6A1 MT-ND2 RACGAP1 F2RL1 TXK ATP8B4 SLC12A7 MELK NR3C2 ABHD17B PROSER2 AFAP1 PTPRS KBTBD4 PPP1R16B H2BC11 ZNF2 DARS1 CD4 PCBP4 SMURF2 FSCN1 ANO9 UBTF NCAPG APC FAR2 YOD1 TBX21 LMNA C8orf88 SNRPG COL6A2 NCAPH2 PLK4 PIM1 RAB32 ZNF605 TMEM273 LAPTM4B PRDX4 CDK2 HACD1 CDC6 SGSM2 RGS3 MICAL2 XTBD1 ROMO1 MSANTD2 ACAT1 TNFRSF25 STARD9 SYCP2 CENPW TAF9B COMMD4 WDR41 CDC42 ATF3 DTHD1 ZNF713 ARHGAP5 HMGB3 PXMP2 TMCC3 TSPYL5 KIF23 FEN1 S1PR5 PPFIBP2 CCDC88C COL6A3 HASPIN SNX3 SYNRG PGRMC1 RGL2 GGH AURKB SETD5 ENAH H2BC12L MTPN IRF6 GK CD300E ENPP1 DGKD HCK GBP2 SEC31B PF4 PLAUR P2RX5 NCR1 CD244 SUPT4H1 DNTT RALGPS1 MT-ND4L CTSG RFC5 NSMF SREBF1 ZNF865 MAP3K12 ITGAE SET ALDH1A1 MND1 CALML3 RPS14 PABPC1L DYRK3 TRIM56 ADAM19 ZNF416 IGFBP5 TNC ENG C1QBP CDH1 RPL39 PSTPIP1 MRM3 CNIH1 PGGHG NCR3LG1 CTNNAL1 IQCN SPEN ZNF580 UCHL3 ERCC6L MPO TM7SF3 KTN1 STX11 GMNN ST6GALNAC1 PAFAH1B2 CENPU COL4A1 NELL2 ST6GALNAC6 LRRC59 TBC1D10C NLRP6 TP53INP2 CLIC2 ACTN1 DHRS3 RNASEH2A SELP BOLA3 KATNAL1 DNAJB9 VAMP1 TUBB6 LYN LPCAT2 TUBA1C ABI3 SIVA1 GSDMB DIP2A FAH RFC2 ARID1A GPRASP1 WASHC1 PPA1 ITGB7 CELSR2 HLA-DQA2 ZNF532 CKS1B LST1 AZIN1 VMA21 LUC7L SYTL1 FAM107B MCM7 WEE1 RCL1 ECT2 AFMID PRDX1 HAUS4 ABCA3 HES4 FMNL2 H2AC14 KBTBD7 PEAK1 CCDC146 MATK MDFIC LDLRAP1 H1-10 RNF213 TOMM22 ME3 ELF4 ICAM1 PSMB3 CTHRC1 ELAPOR1 GALNS ADGRG1 SSR3 KCNQ1 TTK HIC1 FCGR3A SMPD3 AP2S1 UBE2C SLC9A7 MYO1B SLFN11 B3GNT5 GSTO1 MRPL57 ANK1 MOB3A INSR IRF8 MORN2 CD109 PLPP3 STK17A HLA-DOA PRSS23 IGSF8 ANXA4 PTTG1 RASSF7 H2BC9 NDUFV2 FLT3 H4C11 EXO1 FAM174B TUT1 CYBB ZNF124 LUC7L3 FYB1 MYO7A FGD3 OPA3 BCAS4 S1PR2 SPTY2D1 NBPF14 BMAL1 ABHD4 PSD NLRC5 KIF21A IMPA2 DEPDC1B MS4A3 COXFA4 PTPN22 NIPAL2 SERP1 PTCH1 COX16 AKAP12 U2AF1L4 GINS2 ATP5MK TRIP11 CALM2 CLC TMEM272 GUCY1A1 NPIPA1 H2BC14 DIAPH3 GSTM3 AGER ZNF726 CLEC9A PTCRA PLXNA3 NCF2 PRELID2 PDE5A TLR3 LSR H3C3
Column: 12864_2020_6755_MOESM2_ESM.xlsx-S9_CD4vsCD8_thymus-Supplementary_Table_S9
Caption: peripheral blood CD4+ and CD8+ T cells from adults were pooled from five individuals (**2**)  Additional File 2. Supplementary Tables

Genes (1678): CTSD DYSF FCGBP CNPY3 FAAH2 CST7 MPEG1 MFSD8 KLRD1 NUDT11 TARDBP NBPF20 MT-ND6 LRFN4 PFN2 DNMBP PVR ZNF420 SASH3 SLC25A29 S100B ZBP1 ST14 GSTM2 OCIAD2 PLSCR1 B4GALT1 NRM CHST10 TSHZ2 CNR2 TADA1 PSAP MEGF6 ADAM23 SIRT2 MREG CERS4 SULT1B1 CCL3 MS4A3 AEBP1 ZEB1 DPP4 GNB4 TMEM176B PNISR SCO2 MICU3 DACT1 PARVB ZFP30 CXADR CLMN CFAP44 TNFRSF1B PRMT2IP HYKK IMPG2 NSUN6 U2AF1L4 PPIF FAM110A RNF144A MYD88 CST3 TP53I11 ICAM1 FSD1L BASP1 NT5C GLMN WDR75 HELZ2 CASZ1 F13A1 LEPROTL1 TASL ZNF518B RIN3 FCRL5 SYNM ILDR2 ENPP5 LTA4H STOM RPL35A CEBPA ENPP1 PRDM11 CD180 SEMA4A ARRDC2 PSMA2 CLIP2 SIGLEC10 PDCD1 SHISA9 RGS3 ZYX ZRSR2 CDK5R1 TK2 SMIM24 CD40 PLPP3 OASL PLEKHF1 LMO7 CDC14A CD101 BCL11B LIN9 MSRB1 DYNLT2 LSM10 MAST4 DENND5B CRTAM GRK3 CSRNP1 VASH1 APOBR MARCKS DBN1 FOS GPX1 HNRNPA1L3 BEND4 ORC4 PLOD1 RWDD3 TSPAN32 MORN3 ATOSB EXOSC7 RPS6KA4 ID2 VAV2 EBLN2 ZMYM6 SLC11A1 HOPX NFIL3 MYH3 DSC2 SYK CYLD BMF ZNF768 SFXN5 FBXO6 RNASE6 HVCN1 PLCG2 PRF1 RPS16 CD109 NPC2 C11orf24 SMIM3 OCRL CSTA MOB3C ZNF789 FRA10AC1 CUBN CD163 PLP2 GPAT3 DAB2 ABHD4 RTL6 IL6R S1PR3 CHST2 GSDMB CCR8 PRAM1 SERINC5 SLC29A1 CD151 CYBB PPP2R2B FHOD1 CCDC144A VSIR TC2N CMC1 RBM47 MYCL NRROS GOLGA7B DENND3 TMEM204 TAF9B RHOC ENG LASP1 C3 TOR4A IER2 CLK4 HLA-DPB1 CACNA1I ITM2A LZTS3 RAPGEF6 SLC1A5 AGAP6 ZNF683 FCHSD1 TUBE1 TNFRSF1A SLC16A6 IL18RAP CHST7 BLNK SPRY2 KBTBD6 TSPAN3 ATP6V0D1 AP3M2 ANKRD55 FGFBP2 AK5 HLA-DMA CKLF GLUL SH2D1B GM2A PEX3 SORT1 TTC32 CD302 CCR1 TPST1 LRRC37B LPCAT2 LACC1 CD59 HYI EEF1AKMT2 SH3BP2 SAPCD2 SARDH EVA1C SIPA1L3 MRPL46 GLIPR2 TESC CFP PADI2 NBPF11 ZDHHC15 TTYH2 MT-ND5 CEP95 TANGO2 CDKN1A SMC4 GEMIN7 PYGL ALDOA CD300LF IQSEC3 EMILIN2 NAB2 ZNF682 ADCY9 IRF5 VSIG1 CD300E GZMB FARSB GRPEL2 GALNT3 SLC24A4 HAVCR2 CYRIA CASP6 TRIO SETBP1 NEDD4 KLRF1 MXI1 KLF4 PLCL1 NRBP2 GALT LGALS3 ABCC9 PTGS2 ZNF668 ELOVL1 CREG1 THEMIS2 SARAF ITGA2B TRABD2A CTBP2 TREM1 CEBPB GBP5 CD14 TTC39C PRKCD CAPN1 BAG3 MAFB ARHGAP32 IL1B LYST ORAI2 UTP15 SEC61A2 AXIN2 KIT TBC1D2 NPR3 PDGFD TRPM2 ANKH PLBD2 ERBB2 ADAM9 HBA1 FCGR2A CTSS THBS1 COL6A1 B3GNT5 UBAP1L ZBTB16 ATF7IP2 MT-ND4 MTERF4 MICOS10 CLU LPGAT1 CD9 THEM4 PPP1R18 NDUFAF6 PRKCB ZNF75A TAMM41 ZNF185 CRYZL1 PRL TLR7 DTWD1 TUBB1 ZNF793 TTC12 GHDC RGS2 CHN2 ALDH1A1 ARAP1 KIF13A TOMM5 RFESD ADGRE2 SESN2 RAB11FIP1 LRRK2 KYNU LYZ NPC1 SYNGR1 TAFA2 ALDH2 LRP6 RNF135 ZNF462 SNN SSBP2 CX3CR1 MMRN1 DNAH6 AP1S2 PECAM1 PRR5L TIMM9 CD72 EDAR MYO1C ARHGDIA CYSLTR1 CDC14B SLC25A20 PCMTD2 MRPL38 BORCS6 NFAM1 MAP3K8 PTPRJ ZNF492 LILRA2 TMED1 METRNL PLBD1 KANK1 ARK2N TYMP SERPINB6 GPNMB GAB3 ELAPOR1 CCL4 CD1D PLAG1 ADTRP ZNF865 LINS1 KIF7 CEBPZOS HRH2 RAPGEF5 CSF3R RAG2 SCPEP1 ALS2CL ADGRG5 CRISPLD2 FLT3LG HHEX PSMA6 KLF10 ZNF10 KIAA2013 TAL1 ATP9A RAB1B RABL2A RPL9 SEMA7A NDFIP1 TTC38 MNDA CACNA2D2 SCD5 SERTAD1 ASAH2B CAVIN2 EGR1 HPCAL4 AOAH FOSB NT5M LRRK1 ZNF710 ICOS MAD2L2 VCAN TBC1D8B DCTN6 RASSF1 PEG10 SH2D2A WARS1 FCGR3A PLD4 CSGALNACT1 MFSD1 ZNF704 NPIPB5 RETREG1 MATK PHF23 RBM34 RAB3D MAP2K3 TUBGCP5 ASL RUFY1 GFOD1 ARMC5 LRRC4 TTC39B SNCA PRPF39 SC5D ACTR6 ADRB2 NHSL2 ATF3 NAA25 STAB1 UAP1L1 POU2AF1 CHSY1 LYSMD4 TSPAN33 CD1C PASK B3GNT7 ARHGEF12 PPIL4 DHRS7 PDK1 CXCL8 SLC22A23 FAM43A CLEC9A TUBB6 NAE1 POLR3B MLLT3 DIPK2A ZNF516 YIF1B EFCAB7 ENAH OGFRL1 FMNL2 FCRL1 RPL39 PRSS23 CLIC3 ZNF853 LXN CORO1C RUNX3 PLD3 CC2D1A GIN1 NCF2 MALSU1 CD244 GRAPL PRR5 FRMD4A ANKRD36C AGRN S100A9 NR2C1 B4GALT6 TSPAN18 LTBP1 RAP1GAP2 TATDN1 ZNF608 TNFRSF9 LTV1 COLQ SAT1 HPGD PLEK GPR137B KLHL3 IGFBP4 DUS4L NAGA MIDN CXorf65 ADGRG6 SLA2 ZNF439 MICAL3 SLC27A1 DPPA4 SWAP70 DMXL2 PLEKHG3 PRDM1 ENDOD1 ATP1A3 DGKH RAB5IF TMEM140 TCL1A PRKCA CTSA CLIC4 ITPK1 FCRL6 CMIP TUBA4A CLEC12A EVI5 CEP135 NDST1 CXCR5 POFUT4 NRCAM HOOK1 IGF2BP2 SDHAF4 HPSE HBA2 PEX7 TFEC TNFRSF25 PSMA1 FADS1 CPQ ARHGAP5 PLCB3 ZBTB25 SKAP2 PAQR7 NAMPT HIP1 GNLY ZNF496 DDAH2 RPS10 PDE5A DUSP6 GORAB CSTF3 SH3BGRL3 EFHC2 AKAP19 NCKAP5L GPR146 DLG3 ARL17A SERPINA1 ADAMTS1 SIPA1L2 STAMBPL1 ANTKMT KIAA0040 TIPE2 SMOX RBMS3 MAFF OAZ2 RAB32 SLC43A3 CLC NEIL1 S100A11 TBKBP1 RAB37 CCDC85B BHLHE40 BCL2L2 ST8SIA1 KIAA1671 PGD PGAP1 MRC2 CD200R1 MCTP2 PARP2 EGR3 IFNGR1 APMAP GAB1 LHFPL2 USP51 HLA-DQA2 LILRB2 NKG7 E2F5 DDX55 HAGHL CYTH3 C11orf21 TPM4 USP3 NMRK1 PRKCE BOLA3 KDM1B RBM20 MTSS1 SLC39A1 ZNG1E SUSD1 TMEM120A TRAT1 DSE MYO7B SPI1 NKD1 IL10RB PLXDC2 UCHL3 TBXAS1 CFL2 CCDC92 CASP1 ANK3 PLXND1 C1orf21 SIPA1 SLC10A3 ITGB3 IL2RA QPCT AFF2 RNF130 S1PR5 GZMA NDUFB8 REXO2 NRGN EMP3 LGALS2 BID SCAPER TUT4 AP2A1 SPACA9 FN1 TIMP1 CIITA IGFBP7 P2RX1 STON2 GPR65 SLC27A3 BLVRA BLK NRP2 TIMP2 PPP1R9B LPAR5 MYEF2 FCAR LYN ETS2 TSC22D1 PLCH2 PIK3CA DUSP2 MLC1 FRRS1 GAPT VASP ANKRD36B ZNF540 ACTN4 SNX10 CEP43 RAB27B PTCRA TBC1D4 CD63 DNM3 WASF1 ATP10D TLR4 PPBP MAGI3 ATP8B4 YPEL1 GLB1 GABBR1 SCARF1 MT-ND2 RBMS1 CLEC4A DUSP1 ZFHX3 ARSD FCER1A COQ6 ME3 LCLAT1 HK3 SLC43A2 ILK ATP5PF TSPO GCA HERPUD1 RPGRIP1L GZMK NADK ZNF469 EEA1 MTRES1 SESN3 TYW5 MARVELD1 COL6A3 NUDT16 MAGOHB GCNT1 TMEM161B CD8B PTPRE GOLGA8B INPP1 WHAMM PAM B4GALT5 IL13RA1 IMPDH1 RPL17 GSAP TREML2 DGKA GAS7 HK2 ABHD15 TRDMT1 TMSB15B CD1E PILRA AKR1E2 GUCY1B1 ADISSP TUBB4B ANK1 DUSP4 IMPA2 CALD1 LYL1 CXXC5 EPPK1 ST6GALNAC4 GZMH TCEA3 CCDC102A IGFBP2 RHBDF2 NCEH1 DNASE1L1 PDCD4 IFT38 AKAP6 DDX47 FAM241A GNG11 TAS2R30 NKTR SLC4A10 LILRA5 NOG WDFY4 NT5E NCR3 IL6ST LILRB1 ARID3A ZNF358 MMD TCIRG1 ZBED2 NBPF8 ASPHD2 HNRNPLL SLC17A9 AKAP12 FAM161A CLIC1 BRMS1L CDC42EP3 SLC25A25 N4BP2L2 SLC25A43 RHOBTB1 NDFIP2 MAF HPGDS SNRNP48 COMT ABCA3 ZNF91 ITPRIPL1 FLT3 GPA33 KCTD10 KIAA1586 PTBP2 NET1 PDE6G CD40LG PIK3AP1 ADPRM IRAK2 GUCD1 GOLT1B TGFBI ANXA4 ENTPD1 AKAP5 SMIM14 KCNE3 RTKN2 TFEB CTNND1 CACFD1 MDM4 KLRB1 ZNF273 ADGRG1 TXNDC16 PLEKHG1 TNFSF14 RTN4R MORC4 ABCD1 XCL1 GOLIM4 HOMER2 DSP TNS1 MAP7 S100A4 OGT ITGA1 RP2 MPP1 TRIM59 SPIN4 TMEM62 EFHD2 GAB2 ZEB2 AAK1 CALHM2 PTPN6 METRN LY6E LAT2 HBG2 TGFBR3 ADAM8 CEBPD CDON LRP1 HSBP1L1 MATR3 FCN1 LMO2 ARHGAP18 FTL GMIP MDFIC GPHRA GIMAP5 SULT1A1 MEGF9 RGS18 NCR1 GBA2 SEC14L2 GNA15 FPR1 NBPF15 UNC93B1 UBE3D SCAMP4 CENATAC ZNF711 JUP SLC7A7 ARVCF HNRNPA3 TVP23C POLI CYB561D2 SPDYA SLC15A4 CDC37L1 ALOX5 DAB2IP DACH1 HSPA6 ELFN2 APLP2 JMJD6 CDC34 ECHDC2 SREK1 COMMD5 GNGT2 COTL1 MYLK SLAMF7 KBTBD11 CD34 AGAP4 CD86 MPZL2 SLC52A2 CRAT TMEM200A EPHX2 OAS1 INPP4B NAF1 KIAA0513 ARHGAP27 TLN1 MAP3K11 DNAAF2 AGTRAP PAX5 ITGA6 OSBPL5 IL11RA PTPN12 JADE3 UBE2B CTSZ TAP1 ZNF569 UHRF2 SLA LGALSL CACHD1 RCAN3 S100A8 LAMC1 PGBD2 TMEM272 GOLM1 PEX11A NDUFC2 PPP1CA MAPK7 ASRGL1 ZBED5 MTX3 REEP4 AQP9 RAVER2 SPARC TBK1 ZNG1A MID1IP1 DYNC2I2 KSR1 CD28 ITPRIPL2 NCF4 AP1B1 NEU1 BANK1 SYNGR2 MS4A1 LTBR FERMT3 ARK2C ABCA5 ODF2L SLC4A2 SHANK1 MGAT1 MBOAT7 ADAT2 HLA-DRB1 SLC15A3 CD300A TRIQK PRPF38B PDIK1L FAM13A EPOP CAPG SOX4 AFMID NCF1 BLVRB NAALADL1 STS ADAM15 TKT NEURL1 CD37 AFAP1 RHOU ESRRA OSM PRR12 CSF1R TLE1 ITGAM PGM2L1 TMEM205 TMT1A FGR CD93 HNRNPH1 DOCK5 NCAM1 PLEKHO2 MS4A6A HLA-DMB ZNF8 RGS19 RGPD5 MYO1F FGL2 TRMU HCK RASSF6 ADGRG7 SLC25A36 EFNB1 CDIN1 MAP3K7CL GALK1 ELF4 CDC42BPB IFITM3 RNPC3 SRC CHST14 PIN4 TRIB3 ANKRD33B PREX1 TP53INP2 ACSL6 CCDC66 ID1 SHKBP1 LSM5 WIPI1 ZNF195 LAMA2 LGALS9 ZNF30 HSPE1 GRIP1 RPL26 DIP2C CHAC2 TUBA1C GRINA GYG1 TOR2A MAP1S RWDD2A FCGRT FOXP1 CIDEB TRAK1 BTBD8 ZNF26 CHCHD10 CD4 BCKDK PNPLA6 RAB27A UBE2S YWHAH MT-ND1 F2R TMEM170B PRELID1 FSTL1 STYX MYBL1 CD79A GBA1 CDK14 MTCL2 CEP128 TBC1D15 USP15 ABAT CCR4 CPNE5 RIPK2 DEF8 ZNF782 SLC31A2 ZC4H2 SPON2 PCK2 NACC2 CD8A ABI3 DUSP16 ADPRH CFD RENBP ZDHHC7 HMOX1 U2AF1 CLDN1 TPM2 PCDH9 CA8 CPVL SDHAF1 TNS3 PRCP AFAP1L2 CD24 DSEL GPR18 ORAI3 RAB34 SOCS2 ZCCHC9 JAM3 TBC1D9 IFIT1 MGLL ZNF577 KLHDC2 CATSPERB FGD6 USP53 GRB10 SLC9A1 SERPINE1 BCL2L1 SERPINE2 ALG10B ZNF891 CD248 CYP1B1 AGPAT2 MXRA7 PRORP HGF ITGB2 ASAH1 CHMP4A COMMD3 TSPAN13 HLA-DQA1 RHOB ORC3 CYBRD1 MTSS2 TPM1 CD22 ELK3 GSTM3 TNFAIP2 HBEGF GALNT2 TBC1D32 GSN VCAM1 MFAP3L TPRG1 ZNF66 RPP30 NPL NOP58 HDAC9 TTYH3 PHLDA1 ERG SLCO4C1 FCRL3 ADAM28 IGSF9B CPPED1 KCTD11 POU2F2 ROGDI RXRA SNX8 CTSH MAL MYOM1 G6PD ZFP36 CPA3 MTCL1 CD74 CTDSPL PTPN13 CLEC7A UBLCP1 EHD3 SPRED1 FOSL2 TRIM2 AP5B1 RELT AR CSF2RB PSMB11 CXCR3 HLA-DRA SLC7A3 IGSF6 FBLN7 NEK6 HLA-C DUSP3 ZC2HC1A PCNT IFNGR2 SULF2 LRRC2 RAB31 BCL6 IL2RB SMIM26 HBB KIAA0930 RNF152 PWWP2B CYFIP1 ROBO1 PET100 IRF8 SCML1 ZNF529 PTPRF SENP7 CAMK4 GRN H2AX RHOQ ANPEP ZFTA ACSL1 NBPF9 LY86 C3AR1 EHD1 FGD2 NPHP3 PELI1 NLRP3 GDPD1 CDC42EP4 RNF144B ENOSF1 LPCAT1 SLC16A10 ERMN ANKRD36 NFE2 LST1 SLC4A4 KBTBD3 FUCA1 MAOB KLRC1 CSF2RA PNP C1QTNF3 PDE9A FAS GOLGA8A RASSF4 RPL36A IFT80 FCER2 XKR8 FYB1 KBTBD8 NR4A1 RALGPS2 CTLA4 MPG NOS3 NFKBID SERTAD3 ANAPC10 PF4 THBD PLAUR INPPL1 MRNIP SH3BP1 CHMP7 CTNNA1 SIDT2 FUCA2 ABCA2 RIMKLB IDH1 FCER1G GCNT4 PKIG ITGAX MVB12B BDH2 P2RX5 GAA MYO7A WBP1 SLC2A6 BICRA ATP2A3 CCR2 ACVR1 DNAH14 CDHR3 EIF4EBP1 FGD4 TNFRSF13C RPUSD1 TLR10 PDE7B CALML3 NEBL ZC3H8 CHST12 CRIM1 HLA-DOA MTERF1 CSAD MPST RPS6KA1 CAMSAP2 BRI3 PDLIM1 THUMPD2 WDR27 COL6A2 DPY19L1 ESR1 MFSD2A ATG14 PTAFR TYROBP JMJD7-PLA2G4B HAUS3 ZNF528 MMS22L MRPS18C CEP290 TBX21 CYBA PAXBP1 PLXNB2 OSBPL10 EPB41L3 WHRN ATP6V0B FBLN2 TIGD1 FES GNB2 SLC35D2 PLEKHA2 FKBP11 MT1X KMT2D HES1 ERVH48-1 SLC2A13 LGALS1 AMOT SLC8A1 CRISPLD1 ZNF14 NEK11 RTL8C ST6GALNAC1 SH3BGRL2 SPON1 S100A12 MAGOH FAM184A MYO1E ZNF300 QSOX1 TENT5A DGKQ ARL11 BIRC3 NCALD LUC7L3 SNAPC2 G2E3 RFX1 STX11 BACC1 TPP1 SCN9A CD36 PTGDR ANXA2 PHLDB2 ANXA5 SMARCD3 NDUFV2 USP11 CYB561A3 SGTB RUBCNL LIMK1 RHOBTB2 ADA2 SIRPA EHBP1L1 RIPOR1 CD160 ZMAT1 TBC1D8 TENM1 GAL3ST4 PLD6 TOLLIP RAB3GAP1 CXCR6 SV2A DSG2 SPIB GPRASP1 USP28 CDH1 ITGA9 ELOVL6 SUSD4 ACP5 CD3G VEGFA C5AR1 FCRLA IER3 N4BP3 EOMES DAPP1 GSE1 PKIA CD1A CPNE2 DUS2 APOBEC3F MEFV SPINK2 NIBAN3 GNAI1 MYO1G G0S2 SH3TC1 TGFB1 FHL3 SLC16A3 S1PR1 GNS DTHD1 MRPL42 PHACTR1 TMEM250 CISD3 NSD3 SECTM1 APOBEC3G CCDC71L IRAK3 TP53I13 PPM1F TSPOAP1 ARL10 THOC1 MYOF ANKHD1 TRIB1 PCTP RNF103 ZNF467 PPFIBP1 GUCY1A1 SEMA4B DUSP23 GSTP1 ZNF532 CD1B CRIPT MS4A7 CCL5 SLC46A1 HLA-DQB1 ARHGAP42 FBXW5 TLR2 PTGFRN RAB23 SPINT2 FAM174B GPHRB ZNF726 TMEM45A SRGAP3 MICAL2 SRR WDFY3 SCARB1 TRNT1 TNFSF13B CDK11A ST3GAL4 NIPAL2 GASK1B LLGL2 APOBEC3C AGAP1 CDK6 CMKLR1 STOX1 MB21D2 RNH1 KCTD12 DCBLD2 C19orf38 HLA-DPA1 TPRKB PTPRM BNIP3 FHIT SELP EGLN3 TLR8 LRRC25 VNN2 BST1 SPATA2L TPST2 PCBP3 PTGER2 DAPK2 ZNF326 PEA15 SUV39H2 UST CALHM6 EGR2 TESPA1 LATS2 HCST GOLGA6L9 HLA-DOB HIC1 VCL SARNP TRMT13 ARHGEF40 ZDBF2 ESCO1 ACVR2B B3GALT4 TMCC3 CD58 RGPD8 CDYL DOK1 CTSW PRKAR2B TNFSF4 CD79B SHTN1 BTK ENPP2 CNNM4 EXTL3 FSIP2 BST2 HNRNPA1L2 EBF1 CAMK1 CHST15 ZNF620 TLR6 C8orf76 CBFA2T3 PTGS1 SYT11 OAZ1 NIBAN2 TSC22D4 PADI4 LPAR6 PLXNC1 RAG1 FLNA CTTN JAKMIP1 XCL2 MEF2C PYCARD STK32C SCRN1 TANC1
Column: 12864_2020_6755_MOESM2_ESM.xlsx-S10_CD4vsCD8_InfantBlood-Supplementary_Table_S10
Caption: peripheral blood CD4+ and CD8+ T cells from adults were pooled from five individuals (**2**)  Additional File 2. Supplementary Tables

Genes (603): PTGDR MYO1F ADI1 RPS6 PLEK NCR3 SSBP2 SELL MOB4 ZNF518B CASP6 RPL36 ADD3 MAST3 CRTAM RPL24 LLGL2 NPC1 B4GALT5 PTPN12 TRIO ST13 TNFRSF21 PSIP1 WHRN SPON2 CHCHD7 FOSL2 ZNF865 RPL39 TPP1 USP28 ARHGAP10 RAB27A ZEB2 TMCC3 NDUFS5 PRMT2IP DUSP2 RPS11 HIVEP3 NCAM1 CD4 TMEM181 MARCKSL1 CMKLR1 BCAT1 MAP3K8 ICOS NDUFA12 ZNF714 CD59 DACT1 PRR12 MXRA7 SVIP AKNA ATP5MK SH2D2A UBA52 MAP2K3 FBLN7 SH2D1B RPL36AL SLFN13 HOPX PMPCB SVBP GPA33 SLC4A10 ITGAM OST4 NPM1 ERBB2 SLC27A3 RPL41 DUSP4 SLC4A4 G6PD CXXC5 S1PR5 RGS10 KIF13B ADRB2 SNRPD2 EEF1A1 RPL5 APP PDZD4 GALNT3 FCRL6 AGAP1 LPCAT1 RPL11 NPRL3 LY96 RPL37A EIF3E RPSA MIDN HAPLN3 COX6A1 PDGFD CACNA2D2 ZFHX3 ZAP70 SLC17A9 FHIT LRP6 AXIN2 TIAM1 STYX TCEA3 NCR3LG1 SULT1B1 ANKRD55 SEC62 P2RY10 RPS29 TTC38 NSA2 MDC1 UBL5 SIPA1L2 CD40LG FCGR3A TMEM14B PRR5L ITGA6 CCDC59 GK5 CYRIA CD8A SINHCAF RASSF4 ADGRG5 TPT1 RAB11B TAF9B SHANK1 EEF1B2 PRSS23 CAPN15 DYSF LIN7C ATP1A3 FHL3 C1orf21 CAMK4 EPHX2 ST6GALNAC1 SETBP1 ABRAXAS1 RACK1 IKZF2 LYST GSE1 ABCB1 EIF2A ADPRM JAKMIP2 IL6ST PSMA6 SGTB POM121C HEG1 SPRED1 HSDL2 H3C8 GNAQ PKIA APOBEC3G POM121 RAB33B NCOA6 MEF2D CD5 IL6R RPS5 TOMM7 DGKQ TBKBP1 RAPGEF5 CMC1 ZNF853 NCALD TMEM14C CST7 LPP EOMES COPS2 PXN GCNT4 TTYH3 RPL13 MPC2 TMEM123 PLCL1 C11orf71 RPS12 LIMK1 CAMTA2 NDUFB1 LGALS3BP MCUB ANKRD52 GAS7 CHN2 GCSAM RPS25 CD8B ZNF469 SYF2 RPA3 GFI1 RPL35A RPS17 F2R KMT2D CNR2 VMA21 SYNE1 N4BP3 SPINT2 RPL21 JCHAIN CDCA7L SOD1 LDB2 NCOR2 RPL27 POLR2M CREB3L2 ACTR6 MT-ND2 ZDHHC14 PRAM1 SLC15A4 ENG SRRM2 TRIM2 CEP78 TRIB2 GNLY OCIAD2 TCAIM STARD9 COXFA4 RPL37 TOMM20 DAB2IP CBLB ABI3 PLCB1 GPR146 EIF3H FCER1A ETFRF1 FBLN2 PLOD1 TESPA1 RPL12 MBD6 CASZ1 NOG IFIT5 AGAP6 RAP1GAP2 MRPS35 CLEC9A QTMAN CNIH1 USP10 ATXN2L RPL10 RPS27 PSTPIP1 CACNA1I ZNF683 DBN1 PPM1L CCL5 KLRG1 MLC1 ZFAND1 RPLP2 SMIM26 MATK YBX3 ITM2C RIN3 SOX4 VAV3 ATP2B4 MT-ND1 FAU PLEKHG3 FCGBP CYSLTR1 LRP1 SPEN COX7C PRDM11 POFUT4 AP3M2 ARID1A CD28 LYRM7 RPS7 ABCA2 RPS3A RETREG1 MACF1 TGFB1 LATS2 GNGT2 SUSD1 ERH DMPK FOXP1 BTF3 NSMCE1 PDIK1L UQCRB NAP1L1 SLAMF7 LAT2 RPL30 PDCL3 COLQ PGM2L1 IL2RB RPL29 NDUFB9 CTDNEP1 RPS23 CD300A TRAT1 SLC40A1 ZNF496 CLIP2 COX7A2 RASSF1 GOLGA8N MVB12B PRR5 ATP5MJ NFATC2 IDO1 ATP9A EXTL3 DOCK5 ZNF277 PLXND1 SRSF5 AGPAT4 RPL32 PRKACA ZNF600 COX7B ADGRG1 RPS13 FCRL3 COL6A2 PIM2 TET3 TSPOAP1 TAF4B EFHD2 CCL4 NKG7 BEX3 ATP6V1G1 RAB3GAP1 TNFRSF10D SLC20A1 NEK6 PTCH1 ARHGAP5 PRF1 AQP3 CAPN5 RPL17 SH3BP2 SRCAP ZBTB16 EGR1 PPP2R2B MS4A3 BEX4 RPL18 EEPD1 FAM13A CPA3 ROBO1 JAZF1 DRG1 ESD RPL34 DAB2 RPS27A RPL9 PTK2 PARP15 RPS14 HDIP1 ADGRB2 ADAMTS1 SSH1 SYTL2 RAI1 CTSW RPS15 DLG5 MLLT3 SCRN1 ADTRP SCART1 PALLD XCL2 CTLA4 KMT2B CTSL PTGFRN ARRDC5 COMMD6 RTKN2 SUSD3 METRNL CMIP FYCO1 NET1 MAST2 ELF4 TRIM66 HINT1 MAFB PIK3R5 PPA1 CSGALNACT1 CLSTN3 CX3CR1 NOSIP RHBDF2 DENND3 SPCS1 KLRD1 BCAS2 RPS8 TNFAIP2 RPL23A CD248 RPL19 ITGAX PHLDB2 TBX21 PEAK1 ZNF273 VCAM1 GOLM1 TPST2 CBX3 AUTS2 SLC9A1 RPS21 NECAP2 TOMM22 NPIPB4 ATP5PF RPL10A PLCG2 CCNG1 MCTP2 C12orf57 RPL38 GPR183 NPIPB5 CHST12 EIF3L SMIM30 TYROBP AKAP5 CYLD CCR4 FGR ST3GAL4 RPS15A RCAN3 PAM CLIC3 RPL15 AOAH GAB3 MAP3K1 ABHD17A RPL27A RPL35 FLT3 CYTH3 TSHZ2 RPL4 PHF21A CSDE1 GSAP CFAP36 OSBPL5 SARAF SLC39A8 B3GNT7 LEF1 RUNX3 RGS3 ATN1 RBM27 NCR1 INPP4B MT-CYB CD244 RPS18 BCL2L2 TRPM2 TSEN54 RPL13A LTB MB21D2 COMMD3 TTC16 ELOVL6 SBK1 HSH2D SLX4 MT-ND4 CMPK1 MT-ND5 RPL22 ARK2C RPL6 APOBR KLRF1 CTBP2 CHST2 APMAP YPEL1 GFOD1 AZIN1 LSM5 RPL23 KSR1 RPL31 DTHD1 AXIN1 CHMP7 SLCO4C1 RPS20 RPL7 MYBL1 ZNF827 CD160 ATP5MG GALNT10 ENPP5 ZBED11 RRAS2 KLRC1 ARHGAP26 GRPEL2 RPL18A TMA7 DAD1 IRF4 STX11 RPS3 LDHB NRGN TBC1D4 TLE1 FBRSL1 EIF2S3 CLN5 BIRC3 EIF4G3 STK17B MAL KLHDC4 ATP5IF1 COX4I1 RBMS3 MXI1 LPAR6 IL18RAP KIAA1671 PTPRE ADAM23 RPL26 FGFBP2 LEPROTL1 NBEAL2 MKNK1 RBIS DPY30 RHOC MYLK PIK3AP1
Column: 12864_2020_6755_MOESM2_ESM.xlsx-S11_CD4vsCD8_AdultBlood-Supplementary_Table_S11
Caption: peripheral blood CD4+ and CD8+ T cells from adults were pooled from five individuals (**2**)  Additional File 2. Supplementary Tables

Paper: PMC7216358 (part 3 of 3)
